Gene lists read by software from the paper's tables and supplementary files (Rummagene). Names were converted to human gene symbols, whatever the organism studied; row order is not kept.

Genes (11): HLA-DPB1, HLA-DRB1, HLA-DPA1, HLA-C, HLA-DRB4, HLA-B, HLA-A, HLA-DRB3, HLA-DRB5, HLA-DQB1, HLA-DQA1
Column: DataSheet1.docx-0-Locus

Paper: PMC12705408
